Gene lists read by software from the paper's tables and supplementary files (Rummagene). Names were converted to human gene symbols, whatever the organism studied; row order is not kept.

Genes (100): ACAP1, ADCY7, ALDH3B1, AMPD3, ANXA1, ANXA2R, ANXA3, AP1S2, AP5B1, ARHGAP45, ATP2B4, BPI, CAVIN1, CD24, CD82, CDH24, CEACAM6, CEBPE, CORO2A, CST7, CTSG, CXCR4, DDIT4, DPM3, EMID1, ENTPD1, ENTPD7, FCGR2A, FLOT2, GBGT1, GNA15, HCK, HCST, HPSE, ICAM3, ID2, IGFBP7, IL6R, IRF8, LAPTM5, LCP1, LGALS1, LGALS12, MBP, MCU, MFAP4, MS4A3, MS4A6A, MTSS1, MYO1F, NFE2, NINJ1, NKG7, OGG1, OLFM4, P2RY2, PARVG, PFKFB4, PIWIL4, PLAC8, PLB1, PPM1M, PPP1R27, PRAM1, PRG2, PSD4, PSTPIP1, PTPN22, RAB4B, RASAL3, RASGRP2, RASSF2, RASSF5, RFLNB, RGS14, RNASE2, RNASE3, RPS6KA1, S100A4, S100A6, S100A8, S100A9, SELPLG, SERPINB9, SLA, SLC16A3, SLC18A2, SLC43A3, SMIM24, SPI1, SRGN, STING1, SYTL1, TARP, TESC, TMEM205, TYROBP, UGT3A2, UNC93B1, ZBTB16
Column: mmc2.xlsx-day_2_DEG-geneName
Caption: data to assign the respective DHSs to the promoter for RUNX1-ETO-depleted and control cells (**Data S1**)  Data S1. Expression Values of Differentially Expressed Genes during a Time Course of RUNX1-ETO Knockdown

Genes (502): ABCA7, ACOT7, ACP3, ACSM3, ACSS2, ADA, ADCY7, ADD3, ADRM1, AFF2, AGL, AGTPBP1, AHRR, AIF1L, ALAS1, ALDH3B1, ALOX5AP, ALPK1, AMPD3, AMT, AMY2B, ANKRD33B, ANXA1, ANXA2R, ANXA3, ANXA5, AOAH, AP1S2, AP5B1, APOBEC3G, APOC2, ARG2, ARHGAP15, ARHGAP24, ARHGDIA, ARHGEF3, ATAD3A, ATAD3B, ATG16L2, ATG4C, ATP10D, ATP2B4, ATP8B4, BAALC, BATF, BBS2, BCDIN3D, BCL2, BHLHE40, BIN1, BIN2, BPI, BTG1, C11orf21, C18orf32, C1RL, C1orf162, C3AR1, CALCOCO1, CALHM2, CAPG, CAPN3, CARF, CAT, CAVIN1, CBX2, CCDC106, CCDC124, CCDC159, CCDC28B, CCDC62, CCDC86, CCNF, CCT6B, CD24, CD33, CD34, CD47, CD53, CD68, CD79B, CD82, CDT1, CEACAM6, CEBPE, CENPM, CEP131, CFAP44, CFLAR, CKB, CLEC12A, CLPP, CLUH, CORO2A, CREBRF, CRIP1, CSF1R, CSGALNACT2, CST7, CSTA, CTBS, CTNNBIP1, CTSG, CTSK, CXCR4, CYLD, CYTH4, DCLRE1C, DDN, DENND2D, DEPTOR, DGKG, DHRS3, DHRS9, DIPK1B, DLL3, DMXL2, DOK4, DTYMK, DUS3L, DUSP10, DUSP6, DVL1, DYNC2I2, DYNLT5, EAF2, ECM1, EFCAB13, EFHC1, ELL2, EMID1, ENTPD1, ENTPD7, ERAS, ERBIN, ERLIN1, ERN1, ESAM, ETV5, FAAP100, FAM107B, FAM151B, FAM171A1, FAM228B, FASN, FBN1, FBXL19, FBXW9, FCER1G, FCGR2A, FCGR2C, FHOD1, FIG4, FILIP1L, FLOT2, FNBP1, FOSL2, FSCN1, FUCA1, FUT4, GABARAPL1, GADD45GIP1, GALNT18, GANC, GATA2, GATAD2A, GCA, GHRL, GIMAP6, GLRX, GOLGA8A, GPR160, GSE1, GUCY1A1, H2AX, H6PD, HCK, HCST, HDAC7, HERC3, HES6, HIP1, HIP1R, HPDL, HPSE, HS6ST1, HSPB1, HSPBAP1, HSPBP1, HYAL2, ICA1, ICAM3, ID1, ID2, IFI16, IFNGR1, IGFBP4, IGFBP7, IL17RE, IL6R, INF2, INKA1, INTS1, IRAG2, IRF2BP2, IRF8, ISYNA1, ITM2C, JAG1, JAM3, JUP, KANSL1L, KAT2B, KATNB1, KCNE3, KLF10, KLF7, KLHL24, KRCC1, LACTB, LAMP2, LAPTM5, LCP1, LGALS1, LGALS12, LIMA1, LIN7A, LMF2, LMNB2, LPCAT2, LRRC45, LTC4S, LY75, LYRM1, LYST, LYZ, M1AP, MANBA, MAP3K11, MAP3K8, MBP, MCU, MDFI, MDK, MEF2C, MEGF6, MFAP4, MICALL2, MIDEAS, MIMS2, MLST8, MNDA, MON1A, MOV10, MR1, MRPL28, MRPL4, MRPL41, MRPS12, MS4A3, MS4A6A, MT2A, MTERF2, MTSS1, MTURN, MXRA7, MYBBP1A, MYL12A, MYO1F, NACC1, NBL1, NCDN, NCF2, NCLN, NCOA4, NDRG1, NEURL1B, NFAM1, NFE2, NFIL3, NHLRC3, NICN1, NINJ2, NIPAL2, NKG7, NLRC4, NOC4L, NOG, NPC2, NQO1, NR2F6, NT5DC2, NUBP2, NUCB2, NXF3, OGG1, OIP5, OLFM4, P2RY13, P2RY2, P4HB, PACSIN3, PALM, PARVG, PDE6H, PDF, PDLIM7, PDZD8, PGM3, PIEZO1, PIM3, PIMREG, PINK1, PIWIL4, PKMYT1, PKN3, PLAC8, PLB1, PLCB2, PLP2, PNP, PNRC1, POLI, POLR2E, POLR2L, POLR3K, PPAN, PPM1M, PRAM1, PRCP, PRDM8, PRG2, PRKCD, PRTFDC1, PSD4, PSTPIP1, PTGER4, PTPN22, PTPN6, PTPRC, PTPRCAP, QPRT, RAB24, RAB27A, RAB32, RAB37, RAB5B, RAC2, RALB, RASA1, RASAL3, RASGRP2, RASL10B, RASSF2, RASSF4, RASSF5, RAVER1, RCSD1, RECQL4, RETN, RFFL, RFLNB, RGCC, RGL4, RGS18, RHEX, RHOT2, RHOU, RIPK3, RNASE2, RNASE3, RNASEH2C, RNF126, RNF24, RPGR, RPS6KA1, RUNX1T1, RWDD2A, S100A4, S100A6, S100A8, S100A9, S100P, SAMD1, SAPCD2, SASH3, SAT1, SAT2, SCUBE1, SDC1, SELPLG, SERPINB1, SERPINB10, SERPINB8, SERPINB9, SFXN3, SFXN5, SIAE, SIGLEC12, SIRPB1, SLA, SLC15A2, SLC18A2, SLC19A1, SLC1A4, SLC25A22, SLC28A3, SLC2A1, SLC2A3, SLC2A5, SLC31A2, SLC39A11, SLC39A4, SLC43A3, SLC45A3, SLC48A1, SLC49A4, SLC50A1, SLC51A, SLCO4A1, SMAD7, SMIM14, SMIM24, SNX20, SPEF2, SPHK1, SPINDOC, SRGN, SSBP2, SSBP4, ST18, STING1, STK17B, STMN3, STYXL1, SUCO, SULT1C2, SYNJ1, SYTL1, TAL1, TARP, TASL, TBL3, TBX1, TCEA3, TCF3, TCP11L2, TDRD7, TENT5A, TESK2, TESMIN, TET2, TFEC, THEM6, TIMM13, TLE4, TLR4, TM6SF1, TMBIM4, TMC6, TMEM170B, TMEM87A, TMIGD2, TMSB15A, TNFAIP3, TNFAIP8, TNFSF10, TONSL, TP53INP1, TRIB1, TRIM47, TRIM71, TSC22D3, TSHZ3, TSR3, TXNIP, TYROBP, UBE2S, UGT3A2, UHRF1, USP28, VAV1, VPS8, VSIR, VWCE, WDFY1, WDR18, WDR26, WIPI1, XRCC3, YPEL1, YPEL2, YPEL5, ZBED5, ZDHHC2, ZMAT1, ZNF438, ZNF593, ZNF598, ZNF763, ZNF880, ZSCAN31
Column: mmc2.xlsx-day_4_DEG-geneName

Genes (1637): AADAT, AARSD1, ABCA7, ABCC2, ABHD2, ABHD4, ABI2, ACAT1, ACCS, ACOT7, ACP3, ACSL1, ACSM3, ACSS2, ACTL6A, ACTL8, ACTN1, ACY1, ADA, ADA2, ADAM22, ADAMTS3, ADAT2, ADCY7, ADD3, ADGRA3, ADGRG5, ADGRL1, ADISSP, ADM5, ADPRH, ADRB2, AEN, AFDN, AFF2, AFTPH, AGL, AGMAT, AGO4, AGTPBP1, AGTRAP, AHNAK, AIF1L, AIG1, AKNA, AKR1B1, AKT1S1, AKTIP, ALAS1, ALDH18A1, ALDH1B1, ALDH3B1, ALDH7A1, ALDOC, ALG1, ALOX5AP, ALPK1, ALS2CL, ALYREF, AMMECR1, AMOTL1, AMPD3, AMY2B, ANAPC15, ANKLE1, ANKRA2, ANKRD12, ANKRD13D, ANKRD39, ANKRD44, ANKRD6, ANO10, ANXA1, ANXA11, ANXA2, ANXA3, ANXA5, AOAH, AP1S2, AP5B1, APLF, APMAP, APOBEC3G, APOC2, AR, ARAP1, ARG1, ARG2, ARHGAP15, ARHGAP22, ARHGAP24, ARHGAP25, ARHGAP30, ARHGAP45, ARHGEF18, ARHGEF3, ARHGEF40, ARID5A, ARL8B, ARNT, ARRDC2, ARSD, ASAH1, ASAP1, ASB13, ASIC1, ASPM, ATAD3A, ATAD3B, ATAD5, ATG16L2, ATG7, ATOSB, ATP10D, ATP11B, ATP11C, ATP2A2, ATP2B4, ATP5MC1, ATP6AP1, ATP6V0E1, ATP6V1E1, ATP6V1F, ATP8B2, ATP8B4, ATXN1, AUNIP, AURKB, AZI2, B3GALNT1, B4GALT2, B4GALT3, B4GALT5, B4GALT6, BAALC, BACH1, BAG2, BASP1, BAZ2B, BBS2, BCAS3, BCAT1, BCDIN3D, BCL11A, BCL2, BCL2A1, BCL6, BEND3, BHLHE40, BICRAL, BIN1, BIN2, BIRC2, BIRC5, BKGD, BLM, BLVRB, BMAL1, BMAL2, BMF, BOLA3, BPI, BRI3, BRIP1, BST1, BTG1, BTG3, BUB1, BUB1B, C11orf21, C16orf54, C18orf32, C19orf18, C19orf38, C1RL, C1orf162, C21orf58, C3, C3AR1, C5, CA2, CA8, CAD, CALCOCO1, CALHM6, CAMK2G, CAMP, CAPG, CAPN3, CARD19, CARD6, CASP1, CAT, CAVIN1, CBL, CBX2, CCDC124, CCDC126, CCDC167, CCDC186, CCDC28A, CCDC28B, CCDC34, CCDC47, CCDC50, CCDC62, CCDC7, CCDC85C, CCDC86, CCDC88B, CCNA2, CCNB1, CCNB2, CCND2, CCND3, CCNDBP1, CCNE1, CCNE2, CCNF, CCPG1, CCR2, CCT6B, CD101, CD200, CD24, CD300LF, CD302, CD320, CD33, CD34, CD55, CD63, CD68, CD69, CD79B, CD82, CD96, CDC20, CDC25A, CDC25C, CDC45, CDC6, CDC7, CDCA2, CDCA3, CDCA5, CDCA7, CDCA8, CDH26, CDK1, CDK4, CDKN2D, CDKN3, CDT1, CEACAM1, CEACAM6, CEBPA, CEBPB, CEBPD, CEBPE, CENPA, CENPE, CENPF, CENPI, CENPK, CENPM, CENPN, CENPO, CENPU, CENPV, CENPW, CEP131, CEP19, CEP41, CEP78, CFLAR, CGREF1, CHAC2, CHAF1A, CHAF1B, CHCHD6, CHD2, CHEK1, CHIC2, CHID1, CHML, CHPT1, CHST11, CHURC1, CIART, CIBAR1, CIP2A, CISD1, CISD2, CIT, CITED2, CITED4, CKAP2L, CKB, CLEC12A, CLIP2, CLK1, CLK4, CLN3, CLN5, CLN6, CLSPN, CLUH, CMC2, CMSS1, CNKSR2, CNKSR3, CNN2, COA4, COCH, COMMD6, COQ3, CORO1B, CORO2A, COX7A2L, CPNE2, CPNE7, CPPED1, CRACD, CRADD, CREBRF, CREG1, CRELD2, CRIP1, CRISPLD1, CSE1L, CSF1R, CSF2RB, CSGALNACT2, CSRNP1, CST7, CSTA, CTBS, CTHRC1, CTNNBIP1, CTSD, CTSG, CTSK, CTSS, CXCL8, CXCR4, CYB561, CYB561D1, CYB5A, CYB5D2, CYB5R1, CYBRD1, CYLD, CYTH1, CYTH4, CYTL1, DAZAP2, DBF4B, DBP, DCBLD2, DCTPP1, DCUN1D3, DDAH1, DDIAS, DDIT3, DDIT4L, DDN, DDX11, DDX60, DECR1, DEDD2, DENND2D, DENND3, DENND5A, DEPDC1, DEPDC1B, DEPTOR, DGKG, DHCR24, DHODH, DHRS3, DHRS7, DHRS9, DHX33, DIAPH3, DIPK1B, DLGAP5, DLL3, DMXL2, DNAAF3, DNAAF5, DNAJB2, DNAJB9, DNAJC11, DNAJC12, DNAJC5, DNMT1, DOCK11, DOCK4, DOCK5, DPCD, DPEP2, DPH6, DPY19L3, DPYD, DRAM2, DSCC1, DSTYK, DTD1, DTL, DTNBP1, DTYMK, DUSP1, DUSP10, DUSP6, DUT, DYNC2I2, DYRK3, E2F1, E2F2, E2F5, E2F7, E2F8, EARS2, EBLN2, EBNA1BP2, ECM1, EEF2KMT, EEIG2, EEPD1, EFCAB13, EFHC1, EFHD2, EIF2B3, EIF5A, ELF2, ELF4, ELL2, ELOVL6, EME1, EMID1, EMP3, ENDOD1, ENTPD1, ENTPD7, EPB41L2, EPG5, ERAS, ERBIN, ERCC6L, ERG, ERLIN1, ERN1, ERV3-1, ESAM, ESCO2, ESPL1, ETV5, EVI2A, EVI2B, EXO1, EZH2, F11R, F2R, FABP5, FAHD2A, FAM107B, FAM151B, FAM171A1, FAM209A, FAM219B, FAM228B, FAM3C, FAM43A, FANCA, FANCD2, FANCG, FANCI, FARSB, FASN, FBN1, FBXL19, FBXL5, FBXL6, FBXO5, FBXW9, FCER1G, FCGR1A, FCGR2A, FCHO2, FEN1, FERMT1, FES, FGD3, FGD4, FGR, FHIP1B, FIG4, FIGNL1, FILIP1L, FIRRM, FJX1, FKBP11, FLCN, FLI1, FLNA, FLNB, FLOT2, FMNL1, FMNL3, FNBP1, FNIP1, FOLR3, FOS, FOXM1, FOXRED1, FPR1, FRMD3, FSCN1, FSTL1, FTCDNL1, FTH1, FUCA1, FUT4, FUT7, FXN, GAB2, GAB3, GABARAPL1, GADD45B, GADD45GIP1, GAL, GALNT18, GALNT3, GANC, GAR1, GATA2, GATAD1, GBGT1, GCA, GCAT, GCSH, GEMIN5, GEN1, GGH, GHRL, GIMAP6, GINS1, GINS2, GINS3, GINS4, GLA, GLIPR2, GLMN, GLRX, GLUL, GM2A, GMDS, GMNN, GMPPB, GNA15, GNAI1, GNPNAT1, GNPTAB, GNS, GOLGA8T, GPAT2, GPATCH4, GPCPD1, GPD2, GPR108, GPR137B, GPR141, GPR160, GPR162, GPR183, GPR85, GRINA, GRN, GRPEL2, GSE1, GSN, GSTA4, GTF2IRD2B, GTF3C6, GTSE1, GUCY1A1, GYG1, GYPC, H1-0, H2AX, H6PD, HACD1, HAUS5, HAUS6, HBP1, HCK, HCST, HDAC4, HDAC5, HDDC2, HDGFL3, HECA, HELLS, HERC3, HES6, HEXA, HIP1R, HIPK1, HIPK3, HJURP, HMGA2, HMGB3, HMGCL, HMMR, HNRNPA2B1, HNRNPA3, HNRNPD, HNRNPDL, HNRNPR, HOMER1, HOMER2, HP, HPDL, HPSE, HRH2, HROB, HS1BP3, HSP90AA1, HSPA5, HSPB1, HSPBAP1, HSPD1, HSPE1, HVCN1, HYAL2, HYOU1, HYPK, ICA1, ICAM1, ICAM3, ID1, ID2, IDNK, IFI16, IFI30, IFIT2, IFIT3, IFITM1, IFITM2, IFITM3, IFNGR1, IFRD2, IFT81, IGF2BP3, IGFBP2, IGFBP4, IGFBP7, IGFLR1, IGSF10, IKZF2, IL10RA, IL10RB, IL13RA1, IL16, IL17RA, IL17RE, IL2RG, IL4R, IL6R, ILF3, INCENP, INKA1, INO80C, INPP1, INPP4A, INPP5A, IPO11, IPO4, IPO5, IQGAP2, IQGAP3, IRAK2, IRF2BP2, IRF8, IRS2, ISOC2, ISYNA1, ITGA9, ITGB2, ITGB3BP, ITM2A, ITM2C, ITPKB, ITPRIPL1, JAG1, JAK1, JAM3, JDP2, JMJD4, JUN, JUP, KANSL1L, KAT2A, KAT2B, KATNB1, KBTBD8, KCNAB2, KCNE3, KCTD21, KDM1B, KDM7A, KIAA0513, KIAA0930, KIF11, KIF14, KIF15, KIF18A, KIF18B, KIF20A, KIF20B, KIF21A, KIF21B, KIF22, KIF23, KIF24, KIF2C, KIF4A, KLF10, KLF5, KLF7, KLHDC8B, KLHL13, KLHL2, KLHL23, KLHL24, KNL1, KNOP1, KNSTRN, KNTC1, KRCC1, KYAT1, LACTB, LAMB1, LAMP2, LAPTM4B, LAPTM5, LAS1L, LASP1, LAT2, LBR, LCP1, LCP2, LDAF1, LEPROT, LGALS1, LGALS3, LIG1, LIN28B, LIN7A, LITAF, LMNA, LMNB2, LNPEP, LONP1, LPAR4, LRP10, LRP8, LRRC17, LRRC34, LRRC45, LRRC8D, LRRK2, LSP1, LTA4H, LTB4R, LTC4S, LUC7L, LYAR, LYRM1, LYST, LYZ, M1AP, MAD2L1, MAGED1, MAGEF1, MAGOHB, MAK16, MAN2B2, MANBA, MANF, MAP3K20, MAP3K8, MAP4K1, MARCKS, MARCKSL1, MAST3, MBOAT1, MBP, MCEMP1, MCM10, MCM2, MCM3, MCM4, MCM5, MCM6, MCM7, MCTP1, MCU, MCUB, MDFI, MDK, MECR, MEF2C, MEGF6, MEGF9, MELK, MELTF, MEN1, METAP1D, METTL23, MEX3A, MFAP2, MFAP4, MGAT4A, MICALL2, MICU1, MIDEAS, MIMS2, MIS18BP1, MIX23, MKI67, MKNK1, MKRN1, MLC1, MLLT3, MLST8, MMD, MND1, MNDA, MNMIP1, MNS1, MOB3A, MOB3C, MORC3, MOSPD2, MOV10, MPHOSPH6, MPP1, MPPE1, MR1, MRPL12, MRPL4, MRPL41, MRPL42, MRPS17, MRPS28, MRPS7, MRTO4, MS4A3, MS4A6A, MSH2, MSRB1, MSRB3, MSTO1, MT1X, MT2A, MTFP1, MTFR2, MTHFD1, MTHFR, MTMR3, MTSS1, MTSS2, MTURN, MVP, MXRA7, MYBBP1A, MYBL2, MYCBP, MYCBP2, MYDGF, MYL12A, MYO1B, MYO1F, NAA50, NACC1, NADK, NASP, NAT14, NBL1, NBR1, NCAPG, NCAPG2, NCAPH, NCDN, NCF1, NCF2, NCOA1, NCOA3, NCOA4, NCOA7, NDC1, NDC80, NDRG1, NECTIN1, NEDD9, NEIL2, NEK2, NEK6, NEURL1B, NFAM1, NFE2, NFE2L3, NFIL3, NFKBIA, NFKBIZ, NHLRC3, NHSL2, NINJ1, NINJ2, NIP7, NIPAL2, NIPSNAP1, NKG7, NLE1, NLN, NLRC4, NLRP3, NME1, NMNAT1, NMNAT3, NMT2, NOC2L, NOC3L, NOG, NOLC1, NOP16, NOP53, NOP56, NPC2, NPM3, NPR3, NQO1, NR1D2, NR3C2, NRARP, NRBF2, NRP1, NT5DC2, NT5DC3, NUBP2, NUCKS1, NUDC, NUDT15, NUF2, NUP155, NUSAP1, OCEL1, ODC1, ODF2L, OGG1, OIP5, OLFM4, OLR1, OMA1, ORC1, ORC6, OSBPL2, OSGIN2, OSTF1, OSTM1, OTUD1, OTULINL, OXCT1, P2RY13, P2RY2, PADI2, PADI4, PAFAH1B3, PAICS, PAK1, PALD1, PALM, PAPSS2, PARL, PARPBP, PARVG, PASK, PBK, PBXIP1, PC, PCGF5, PCLAF, PCNA, PCNX1, PDCD11, PDCD2L, PDCD4, PDE6H, PDIA3, PDIA4, PDIA5, PDLIM1, PDSS1, PELI1, PFAS, PFKFB2, PFKFB3, PFKP, PHAF1, PHGDH, PIEZO1, PIF1, PIK3IP1, PIK3R5, PILRA, PIMREG, PINK1, PIP4K2C, PIP4P1, PIP4P2, PIR, PIWIL4, PKM, PKMYT1, PKN3, PLAC8, PLAU, PLAUR, PLB1, PLCB2, PLCG1, PLCG2, PLEC, PLEK, PLEKHA2, PLEKHG3, PLEKHO1, PLEKHO2, PLK1, PLK4, PLOD3, PLP2, PLPP1, PLPPR2, PLS1, PLS3, PLTP, PNO1, PNPLA8, PNRC1, PODXL2, POGLUT2, POGLUT3, POLD2, POLD4, POLE, POLE2, POLQ, POLR1A, POLR1G, POLR2E, POLR2F, POLR2L, POLR3G, POLR3K, POMGNT1, PON2, POP1, PPAN, PPAT, PPIC, PPIL1, PPM1M, PPP1R14B, PPP1R21, PPP1R27, PPP1R3B, PPP2R1B, PPP2R5A, PPP2R5B, PRAM1, PRC1, PRDM8, PRDX1, PRDX2, PRDX4, PREX1, PRG2, PRKCD, PRKDC, PRMT1, PRMT2IP, PRRT4, PRSS21, PRTFDC1, PRXL2C, PSAP, PSD4, PSEN1, PSEN2, PSMB2, PSMB5, PSMC3IP, PSMD1, PSMD11, PSRC1, PSTPIP1, PTAFR, PTBP3, PTCD2, PTGER2, PTGER4, PTK2, PTK2B, PTMA, PTPN12, PTPN22, PTPN6, PTPRC, PTPRCAP, PTPRF, PTPRJ, PTTG1, PUM3, PUS1, PVR, PWP2, PXMP2, PYCARD, PYGL, QPRT, RAB11FIP1, RAB24, RAB27A, RAB29, RAB31, RAB32, RAB33B, RAB37, RAB38, RAB4B, RABL3, RAC2, RAD51, RAD51AP1, RAD54B, RAD54L, RALB, RANBP1, RANBP2, RANBP9, RAPGEF1, RASA3, RASAL3, RASGRP2, RASGRP4, RASL10B, RASSF2, RASSF4, RASSF5, RBM28, RBM3, RBMS1, RCN1, RCN2, RCSD1, RECQL4, RENBP, REPIN1, RETN, RFC3, RFFL, RFLNB, RFX8, RGCC, RGL4, RGS14, RGS18, RHEX, RHOBTB3, RHOT2, RHOU, RILPL1, RIN3, RIPK3, RIT1, RNASE2, RNASE3, RNASEH2A, RNASEH2C, RNASEL, RNF13, RNF130, RNF19A, RNF19B, RNF24, RNFT1, ROCK1, ROGDI, RPA3, RPL39L, RPP40, RPS6KA1, RPTOR, RPUSD3, RRAGC, RRAGD, RRAS, RRM1, RRM2, RRM2B, RRP15, RRP1B, RRS1, RTEL1, RTL10, RTN3, RUNX1, RUNX1T1, RUNX3, RUVBL1, RUVBL2, RWDD2A, RXRA, S100A11, S100A12, S100A4, S100A6, S100A8, S100A9, S100P, SACK1D, SACS, SAMD9, SAPCD2, SARS2, SASH3, SASS6, SAT1, SAT2, SCARB1, SCFD2, SCUBE1, SDC1, SDCBP, SDF2L1, SEC14L1, SELENOI, SELPLG, SEPHS1, SERINC1, SERPINB10, SERPINB8, SERPINB9, SERTAD1, SFT2D1, SFXN1, SFXN2, SFXN3, SFXN5, SGK1, SGO1, SGPL1, SH3BGRL3, SH3BP1, SH3BP2, SH3BP5L, SH3D19, SH3KBP1, SHCBP1, SHISA2, SHISAL2A, SIGLEC5, SIGLEC6, SIPA1, SIRPA, SIRPB1, SIRT2, SKA2, SKA3, SKI, SKIL, SKP2, SLA, SLA2, SLC10A4, SLC12A6, SLC16A1, SLC16A10, SLC16A2, SLC16A3, SLC16A5, SLC17A5, SLC17A9, SLC18A2, SLC19A1, SLC1A4, SLC20A1, SLC25A22, SLC25A39, SLC26A11, SLC27A2, SLC27A5, SLC28A3, SLC29A3, SLC2A1, SLC2A3, SLC2A9, SLC31A2, SLC35B4, SLC35D2, SLC36A1, SLC37A4, SLC38A1, SLC38A5, SLC39A11, SLC39A14, SLC39A3, SLC39A4, SLC39A8, SLC40A1, SLC43A3, SLC45A3, SLC45A4, SLC48A1, SLC49A4, SLC50A1, SLC51A, SLC5A6, SLC7A11, SLC7A2, SLC8B1, SLC9A7, SLC9B2, SLC9D1, SLCO4A1, SLIRP, SMAD3, SMAD7, SMC2, SMIM14, SMIM29, SMPD1, SNN, SNRNP25, SNRPA, SNRPA1, SNRPD1, SNRPF, SNRPG, SNTB1, SNX11, SNX15, SNX18, SNX20, SNX30, SOCS3, SOS2, SOX4, SPA17, SPAG5, SPC24, SPECC1, SPI1, SPRY1, SPRY2, SQSTM1, SRD5A3, SRGN, SRM, SRRT, SRSF1, SRSF10, SRSF2, SRSF7, ST18, ST3GAL1, ST3GAL4, ST3GAL5, ST3GAL6, STAT6, STBD1, STIM1, STING1, STK10, STK17B, STMN1, STMN3, STON2, STOX2, STX11, STXBP3, STXBP4, STYXL1, SUCNR1, SUCO, SULT1C2, SUN1, SUSD6, SUV39H2, SV2A, SVIL, SWAP70, SWT1, SYF2, SYK, SYNJ1, SYTL1, TADA2B, TAF12, TAF1C, TAF9B, TAL1, TANC2, TANK, TARP, TASL, TAX1BP1, TBC1D10C, TBC1D22B, TBC1D4, TBL3, TBX1, TCEA3, TCN1, TCP11L2, TCTN1, TDRD7, TEAD4, TENT5C, TESC, TESK2, TESMIN, TET2, TEX2, TFAP4, TFE3, TFEC, TGFBR1, TGM5, THEMIS2, THOP1, TICRR, TIMELESS, TIMM10, TIMM50, TIMM8B, TIMP1, TIMP2, TIPIN, TIRAP, TK1, TK2, TKT, TLCD1, TLE4, TLR4, TM6SF1, TMA16, TMBIM1, TMCO6, TMEM106C, TMEM123, TMEM170B, TMEM177, TMEM205, TMEM237, TMEM254, TMEM42, TMEM60, TMEM71, TMEM87A, TMEM97, TMIGD2, TMOD2, TMPO, TMSB15A, TMSB4X, TNFAIP2, TNFAIP3, TNFAIP8, TNFRSF10A, TNFRSF10B, TNFRSF1B, TNFRSF21, TNFSF13, TNFSF13B, TNPO2, TOE1, TOM1, TOM1L1, TOMM40, TOMM5, TONSL, TOP2A, TOR1B, TP53INP1, TPP1, TPRG1L, TPSB2, TPST2, TPX2, TRA2B, TRAF3IP3, TRAIP, TRAP1, TRH, TRIB1, TRIM21, TRIM36, TRIM47, TRIM59, TRIM71, TRIP10, TRIP13, TRIP4, TRMT1, TRMT5, TRO, TROAP, TRPM6, TRPS1, TSC22D3, TSEN2, TSLIG3A, TSPAN13, TSPAN14, TSPAN31, TSPAN7, TSR1, TTC27, TTK, TUBA1B, TUBB, TUBB4B, TUBG1, TUT7, TXK, TXNIP, TYMS, TYROBP, UAP1L1, UBALD2, UBC, UBE2C, UBE2S, UBE2T, UBL3, UBXN2B, UGCG, UHRF1, UNG, UQCC4, UQCRQ, URB2, USP28, USP54, UTP15, UTP20, VAV1, VCL, VEZF1, VIM, VOPP1, VPS11, VPS26C, VPS8, VRK1, VSIR, VWCE, WASF3, WBP1L, WDFY1, WDHD1, WDR12, WDR18, WDR35, WDR37, WDR45, WDR54, WDR62, WDR76, WDR91, WDSUB1, WEE1, WIPI1, WSB2, WT1, XRCC2, XRCC3, XXYLT1, XYLB, XYLT1, YBEY, YES1, YPEL1, YPEL2, YPEL5, ZBED11, ZBTB1, ZBTB16, ZBTB18, ZBTB7B, ZC4H2, ZCCHC24, ZCWPW1, ZDHHC2, ZER1, ZFP36L2, ZFP69B, ZFYVE1, ZGRF1, ZMAT1, ZMAT3, ZNF124, ZNF211, ZNF230, ZNF274, ZNF286A, ZNF333, ZNF367, ZNF394, ZNF438, ZNF564, ZNF641, ZNF652, ZNF695, ZNF724, ZNF75D, ZNF763, ZNF880, ZSWIM8, ZWILCH, ZWINT, ZYG11B
Column: mmc2.xlsx-day_10_DEG-geneName

Paper: PMC6899442
